Paper: PMC9137833
Source: Rummagene, which extracts columns of genes from supplementary tables. Genes are given as human symbols even where the study used another organism, and not in the table's order.

Column: antioxidants-11-00966.nxml--Name
Caption: and stress on gene expressions of jejunal TFR1, SLC7A11 and GPX4 (p < 0.05, **Table 7**)  The relative gene expressions of ferroptosis-related signals of the piglets fed polyphenols sourced from Ilex latifolia Thunb. (PIT) diets under oxidative stressBasal DietJejunumTFR1HSPB1SLC7A11GPX4Ileum
Genes (5): GAPDH GPX4 HSPB1 SLC7A11 TFRC
